Source: Rummagene, which extracts columns of genes from supplementary tables. Genes are given as human symbols even where the study used another organism, and not in the table's order.

Genes (19): CLIC1 F11 PRB3 MSH5 ELSPBP1 F9 F10 BAG6 F12 ATP5PF GPANK1 F7 WHR1 RLN2 C6orf47 F8 F3 F5 F2
Column: RA-014-D4RA00598H-s001.pdf-17-E10

Genes (16): DIO3 UBA7 CENPX C3 MAB21L3 C4A ENPP3 C9 C12orf57 C6 C2 DIO2 ACKR2 USE1 C7 C5
Column: RA-014-D4RA00598H-s001.pdf-19-B8

Genes (16): ARHGEF15 ATP5PF F12 F3 F5 F7 BAG6 F10 ELSPBP1 F11 C6orf47 F9 GPANK1 F2 F8 PRB3
Column: RA-014-D4RA00598H-s001.pdf-20-E1

Paper: PMC10877319
